Paper: PMC13574280
Source: Rummagene, which extracts columns of genes from supplementary tables. Genes are given as human symbols even where the study used another organism, and not in the table's order.

Column: v1.xml-Table_2-Kinase_name
Genes (14): ACVR1 BTK SRC ABL1 RIPK2 TGFBR1 EPHB1 LCK ACVR2A TGFBR2 MINK1 ACVR1B BLK CSK
